Paper: PMC8873499
Source: Rummagene, which extracts columns of genes from supplementary tables. Genes are given as human symbols even where the study used another organism, and not in the table's order.

Column: 41392_2022_873_MOESM1_ESM.docx-0-Host_gene
Caption: these DMCs hypo-methylated (Fig. 1b). The distribution of DMCs varied among chromosomes (Supplementary Fig. **S1a, b**)  Xi et al_Supplementary Information
Genes (12): YEATS2, ZNF578, SYNE3, MMP13, PACRG, PDE4D, AFF3, CPS1, HOXC10, HDAC11, SLC8A3, LDB2

Column: 41392_2022_873_MOESM2_ESM.xlsx-Supplementary_Data_S1-Supplementary_Data_S1_Aberrant_methylations_of_9_driver_genes_in_ESCC
Caption: FAT1, NOTCH1, JUB, MLL2, PIK3CA, TGFBR2, NFE2L2, NOTCH3 and ZNF75025 (Fig. 3a; Supplementary Data **S1**)  Xi et al_Supplementary Data
Genes (8): PIK3CA, NFE2L2, ZNF750, FAT1, NOTCH1, AJUBA, TGFBR2, NOTCH3
